Paper: PMC9470854
Gene lists read by software from the paper's tables and supplementary files (Rummagene). Names were converted to human gene symbols, whatever the organism studied; row order is not kept.

Column: DataSheet1.docx-0-ADCY1
Caption: Click here for additional data file
Genes (36): ADCY2, ADCY3, ADCY4, ADCY5, ADCY6, ADCY7, ADCY8, ADCY9, AKT1, AKT2, AKT3, ARRB1, ARRB2, BCAR1, BRAF, CCL1, CCL11, CCL13, CCL14, CCL15, CCL16, CCL17, CCL18, CCL19, CCL2, CCL20, CCL21, CCL22, CCL23, CCL24, CCL25, CCL26, CCL27, CCL28, CCL3, CCL4

Column: DataSheet1.docx-0-CCL5
Caption: Click here for additional data file
Genes (36): CCL7, CCL8, CCR1, CCR10, CCR2, CCR3, CCR4, CCR5, CCR6, CCR7, CCR8, CCR9, CDC42, CHUK, CRK, CRKL, CSK, CX3CL1, CX3CR1, CXCL1, CXCL10, CXCL11, CXCL12, CXCL13, CXCL14, CXCL16, CXCL2, CXCL3, CXCL5, CXCL6, CXCL8, CXCL9, CXCR1, CXCR2, CXCR3, CXCR4

Column: DataSheet1.docx-0-CXCR5
Caption: Click here for additional data file
Genes (36): ACKR3, CXCR6, DOCK2, ELMO1, FGR, FOXO3, GNAI1, GNAI2, GNAI3, GNB1, GNB2, GNB3, GNB4, GNB5, GNG10, GNG11, GNG12, GNG13, GNG2, GNG3, GNG4, GNG5, GNG7, GNG8, GNGT1, GNGT2, GRB2, GRK1, GRK4, GRK5, GRK6, GRK7, GSK3A, GSK3B, HCK, HRAS

Column: DataSheet1.docx-0-IKBKB
Caption: Click here for additional data file
Genes (36): IKBKG, ITK, JAK2, JAK3, KRAS, LYN, MAP2K1, MAPK1, MAPK3, NCF1, NFKB1, NFKBIA, NFKBIB, NRAS, PAK1, PARD3, PF4, PF4V1, PIK3CA, PIK3CB, PIK3CD, PIK3CG, PIK3R1, PIK3R2, PIK3R3, PIK3R5, PLCB1, PLCB2, PLCB3, PLCB4, PPBP, PREX1, PRKACA, PRKACB, PRKACG, PRKCB

Column: DataSheet1.docx-0-PRKCD
Caption: Click here for additional data file
Genes (36): CXCL17, PRKCZ, PRKX, PTK2, PTK2B, PXN, RAC1, RAC2, RAF1, RAP1A, RAP1B, RASGRP2, RELA, RHOA, ROCK1, ROCK2, SHC1, SHC2, SHC3, SHC4, SOS1, SOS2, STAT1, STAT2, STAT3, STAT5B, TIAM1, TIAM2, VAV1, VAV2, VAV3, WAS, WASL, XCL1, XCL2, XCR1
